Gene lists read by software from the paper's tables and supplementary files (Rummagene). Names were converted to human gene symbols, whatever the organism studied; row order is not kept.

Genes (9): C7, C5, ACKR2, C2, C3, C6, MAB21L3, DIO2, C4A
Column: DataSheet1.pdf-1-C1

Genes (9): ARHGEF15, ATP5PF, PRB3, F5, F2, C6orf47, BAG6, F3, F7
Column: DataSheet1.pdf-2-E4

Paper: PMC13730896
